Paper: PMC13657492
Gene lists read by software from the paper's tables and supplementary files (Rummagene). Names were converted to human gene symbols, whatever the organism studied; row order is not kept.

Column: medi-105-e51024-s001.xlsx-Sheet1-Unnamed_2
Genes (1647): A2ML1 A4GALT AARS1 ABCA13 ABCA2 ABCA4 ABCA7 ABCC3 ABCG1 ABHD13 ABHD14A ABHD18 ABHD6 ABI3 ABLIM3 ABR ACAD8 ACMSD ACOT9 ACP3 ACP4 ACSL1 ACSM1 ACSM5 ACSS2 ACTB ACTN1 ACTN4 ACTR1A ADAMTS4 ADAMTSL4 ADAMTSL5 ADCY3 ADCY9 ADGRA2 ADGRG3 ADGRG7 ADGRL3 ADH4 ADM ADO ADPRS ADRA1B ADRB2 AFF3 AFTPH AGPAT3 AGXT AHR AKAP7 AKAP8 AKR7A2 ALB ALDH1L1 ALDH6A1 ALG11 ALG13 ALG2 ALOX12 ALOX5 ALPK2 ALS2 AMD1 AMOTL2 ANAPC10 ANGPT1 ANGPTL2 ANKFY1 ANKRD13D ANKRD24 ANKRD30B ANKRD46 ANKS1A AOX1 AP1G2 APC APCDD1L APCS API5 APLP2 APOBEC3F APOC3 APOL4 APOM APP ARCN1 AREG ARFGAP3 ARG2 ARHGAP1 ARHGAP22 ARHGAP8 ARHGEF18 ARHGEF2 ARHGEF3 ARHGEF9 ARL10 ARL4A ARL6IP1 ARMC8 ARMC9 ARMH4 ARPC2 ARPC4 ARRDC5 ARSD ART4 ASAH1 ASTE1 ATAD5 ATE1 ATG10 ATG16L2 ATP13A1 ATP1B2 ATP5F1C ATP5MC2 ATP5ME ATP5PB ATP8A1 ATP8B2 ATXN7L3 AURKAIP1 AUTS2 AZU1 B3GALT6 B3GAT1 B4GALNT1 B4GALT3 BACH2 BARD1 BBC3 BCAP29 BCDIN3D BCL11A BCL2A1 BCL9L BCOR BDP1 BEST1 BEX1 BFAR BFSP1 BICC1 BICD2 BMP3 BMP4 BNIP2 BRD1 BRD4 BRPF3 BTBD6 BTBD7 BTN2A1 BTN3A1 C11orf24 C15orf40 C17orf75 C1orf146 C21orf91 C2CD3 C2orf42 C3orf18 C7orf25 C9orf72 CA9 CABP1 CABP5 CADPS CADPS2 CALHM6 CALML4 CAMLG CANT1 CAPZA1 CARD11 CARD19 CARD8 CARHSP1 CARM1 CARS1 CASKIN1 CASP12 CASP3 CATSPER2 CAV3 CBFB CBL CBLB CBLN2 CBS CBX3 CBY1 CCDC102A CCDC127 CCDC134 CCDC18 CCDC28A CCDC47 CCDC74B CCDC78 CCDC97 CCIN CCL5 CCN2 CCNA1 CCNH CCNYL1 CCR6 CCT6A CCT6B CD160 CD2 CD200 CD247 CD37 CD3E CD40LG CD52 CD81 CD99L2 CDC123 CDC23 CDC40 CDC50A CDCP1 CDH8 CDK5 CDK5RAP3 CEACAM4 CEMIP2 CENATAC CENPH CEP152 CEP170 CEP250 CERKL CFHR2 CGRRF1 CHAD CHD1 CHD1L CHD6 CHD8 CHIC2 CHPT1 CHRD CHRNA4 CHST12 CHST7 CIAO1 CIITA CITED1 CITED4 CLCNKA CLEC1A CLEC1B CLEC3B CLEC7A CLGN CLIC3 CLN6 CLOCK CLPB CLPS CMIP CMYA5 CNDP1 CNKSR1 CNNM2 CNOT4 COG5 COL16A1 COL22A1 COL5A1 COMMD5 COPB1 COPS2 COX15 COX6B1 COX7B CP CPB2 CPEB1 CPEB4 CPLANE1 CPVL CRCT1 CREBBP CRIP1 CRIPT CRISP3 CRY2 CRYGD CSAD CSDE1 CSNK2A2 CST3 CSTA CSTB CSTF2 CTH CTNNA1 CTNNAL1 CTRL CUEDC2 CUTC CX3CR1 CXCL5 CXCL9 CXCR3 CXCR4 CXCR5 CXCR6 CYB5B CYP19A1 CYP2C9 CYS1 DAAM1 DACT3 DBF4 DBP DBX1 DCLRE1A DCP1B DCTN1 DCTN3 DCUN1D1 DCUN1D4 DDAH2 DDIT3 DDX17 DDX24 DDX27 DDX41 DDX5 DEFA4 DEFB118 DEFB123 DEK DENND2D DFFA DGCR2 DGKD DGKE DGKG DGKI DHCR24 DHCR7 DHFR2 DHODH DIABLO DIP2B DISP1 DLAT DLG3 DLG4 DLGAP4 DLL3 DLX3 DMD DMPK DMWD DNAH11 DNAJB14 DNAJB2 DNAJB6 DNAJC6 DNAJC9 DND1 DNM1L DOCK1 DOLK DPEP2 DPPA4 DRC2 DRC8 DRD5 DSCAM DSG4 DSTN DTWD2 DUSP1 DUSP11 DUSP16 DUSP2 DUSP4 DUSP7 DYDC2 DYNC1H1 DYNLL2 DYNLT1 DYNLT5 E2F5 EAF2 EARS2 ECT2 EDARADD EDEM3 EEF1B2 EEF2 EEF2K EFNA3 EGLN2 EGR1 EIF1 EIF1AY EIF2AK1 EIF2B2 EIF2S2 EIF3J EIF4E EIF4E2 EIF5B ELFN2 ELK1 ELMO2 ELOA ELOVL7 ELP3 EMID1 EML1 EMP3 ENTPD4 ENTR1 EOLA2 EOMES EP400 EPC1 ERBB2 ERH ERN1 ETNK1 ETV3 ETV6 EXOC2 EXOSC2 EXOSC3 EYA3 F11 F3 FAAP20 FABP2 FADD FAHD1 FAM156A FAM24B FAM43A FAM76B FANCA FASLG FBXL2 FBXO21 FBXO22 FBXO31 FBXO9 FBXW7 FCAR FCGR3A FCRL3 FCRL6 FCRLB FEM1B FFAR3 FGF21 FGFBP2 FGFR3 FGG FGR FHL5 FIRRM FKTN FLNA FLOT1 FLRT3 FLT3LG FNBP1 FOSL1 FOXM1 FPR1 FRAT2 FTO FUBP1 FUT4 FYCO1 FYTTD1 G0S2 GAD2 GADD45A GALM GALNT11 GAPVD1 GAS1 GAS2 GAS2L3 GATA1 GATA3 GBP1 GBP2 GBP4 GCC1 GCLC GCLM GDF15 GFOD2 GGPS1 GGT5 GIMAP4 GIMAP5 GIMAP6 GIMAP7 GIMAP8 GIPC1 GJA8 GJB3 GK5 GLB1L GLDN GLE1 GLG1 GLS GLUL GM2A GMCL1 GNA14 GNAQ GNB1 GNB4 GNG8 GNL3 GNL3L GNPTAB GOLGA3 GORASP2 GOSR1 GPD2 GPHRB GPR174 GPR18 GPR68 GPX1 GPX3 GPX5 GRB2 GRM1 GSK3B GSPT2 GUK1 GULP1 GYG2 GYPA GYS1 GZMA GZMB GZMH GZMK H1-4 H2AC12 H2AC14 H2AC15 H2AC17 H2AC6 H2AC8 H2AZ2 H2BC11 H2BC12 H2BC13 H2BC15 H2BC3 H2BC5 H2BC9 H3-3A H3C1 H3C10 H3C11 H3C12 H3C3 H4C1 H4C3 H4C6 H4C8 HACD3 HAPSTR1 HBEGF HBP1 HBQ1 HCFC1 HCFC1R1 HDAC9 HDGF HDLBP HEATR3 HEATR6 HECA HECW2 HERC6 HERPUD1 HES5 HEY2 HGS HIBCH HIGD1A HK1 HK3 HLA-DOA HLA-DPA1 HMGB1 HMGCR HNRNPA1 HNRNPC HNRNPUL2 HOXC8 HPDL HPS6 HRG HRH4 HSD11B2 HSD17B7 HSF1 HSPA1B HSPA4L HSPA8 HSPBAP1 HSPG2 HTN3 HTR1B HTR1E HTR2B HTR3D HTR4 HYAL3 HYLS1 ICA1 ICMT ID3 IDH3A IER3 IFI35 IFIH1 IFIT2 IFNA14 IFNG IFT172 IFT57 IGF2BP3 IGF2R IHH IHO1 IKZF5 IL10 IL17F IL18 IL1R2 IL1RAP IL21R IL23A IL25 IL27RA IL2RB IL32 IL5RA IMMP2L IMP3 INCENP ING1 INSC INTS15 INTS4 INTS9 IPO7 IRAK3 IRAK4 IRF1 IRF2BP2 IRF8 IRF9 IRGM IRS2 IRS4 ITCH ITGAL ITGB1BP1 ITGB2 ITIH4 ITPKB JAK2 JAKMIP2 JARID2 JOSD2 JPH1 KATNAL2 KAZALD1 KBTBD2 KCNA10 KCNA3 KCND3 KCNG2 KCNH4 KCNH6 KCNJ2 KCNK4 KCTD5 KCTD8 KDELR3 KEAP1 KGD4 KIAA0040 KIAA1328 KIAA1671 KIF1B KIFAP3 KIR3DL1 KIR3DL3 KLF10 KLF2 KLF9 KLHL20 KLHL9 KLK6 KLK7 KRT73 KRT80 KRT9 KRTAP8-1 KTN1 LACTB2 LAG3 LALBA LAMB2 LAMP1 LARP4 LATS2 LCE1B LCMT2 LEPROTL1 LETMD1 LGALS1 LGALS12 LGALS3 LGALS3BP LGALS7 LGALS8 LGR6 LHX3 LILRB3 LIME1 LIMS1 LIMS2 LIN54 LINGO4 LITAF LIX1L LMO7 LPAR5 LPCAT1 LPXN LRFN4 LRG1 LRP1 LRRC17 LRRC32 LRRC42 LRRC4C LRRC56 LRRC7 LRRC8C LSM1 LSM10 LSM14A LTB4R LTBP4 LUC7L2 LUZP1 LYN LYRM2 LYSMD2 LYVE1 LZTR1 M6PR MAB21L1 MACROD2 MACROH2A1 MAD1L1 MAD2L1BP MAF MAFB MAFF MAFG MAGEB5 MAGT1 MAN2A2 MANBAL MAP2K5 MAP3K15 MAPK4 MAPK8IP3 MAPKAPK5 MARF1 MAS1 MAX MBD4 MBD5 MBNL3 MCM3 MCM8 MCRS1 MCTP1 MDH2 MED10 MED12L MED20 MED22 MED30 MED6 MEF2B MEF2D MEST MFAP1 MFAP3 MGAT1 MGAT4A MICAL2 MIGA1 MINPP1 MKNK2 MLLT6 MMRN1 MORC2 MOSPD1 MOSPD2 MPO MRC1 MRFAP1L1 MRM3 MRPL17 MRPL27 MRPL43 MRPL51 MRPS30 MRPS31 MRPS5 MRRF MS4A3 MSI2 MT1B MT1F MTA2 MTHFD2L MTR MTSS1 MXRA5 MYB MYEOV MYH4 MYO19 MYO6 MYOM2 NAB1 NAB2 NADK NAIP NAMPT NAP1L3 NAP1L4 NARF NASP NAV1 NBPF10 NBPF14 NCALD NCBP1 NCF4 NCK2 NCOA2 NCOA5 NCR3 NDEL1 NDRG1 NDRG3 NDUFA1 NDUFB4 NDUFS1 NDUFS8 NDUFV1 NEB NEDD1 NELL1 NEUROG1 NFATC2IP NFE2L1 NFE2L2 NFIC NFIL3 NFKBIA NFKBIE NFKBIZ NGRN NHERF1 NHERF2 NHLH2 NIN NIP7 NIPSNAP1 NIT2 NKAIN4 NKAP NKX2-3 NKX3-1 NLE1 NLRP8 NMRAL1 NNMT NOL10 NOL9 NONO NPAS2 NPAT NPC1 NPTN NPY NR4A2 NRDC NRIP1 NSD1 NSFL1C NT5E NT5M NTHL1 NTRK1 NUBP1 NUBPL NUCB2 NUDT16L1 NUDT8 NUFIP2 NUMA1 NUP133 NUP153 NUP58 NUP62 NUP93 NUP98 NXF1 NXNL2 ODC1 OGFRL1 OGG1 OGN OLAH OLFML2A OMP OR10H2 OR14J1 OR2G6 OR2T12 OR4C45 OR4C6 OR51F1 OR5B12 OR6Y1 OR7D2 OR8B8 OSBPL8 OSM OTUD6B P2RX1 P2RY8 PABIR2 PABPN1 PAF1 PAFAH2 PAM PANK2 PANK3 PARP1 PARP3 PARP8 PARVG PATL1 PATZ1 PBLD PBX2 PCBP3 PCBP4 PCDH1 PCDH17 PCDHA10 PCDHB1 PCDHGA8 PCDHGC3 PCGF1 PCGF5 PCNX1 PCYT1A PDCD1LG2 PDCL3 PDE3B PDE4D PDGFRB PDK1 PDLIM4 PDSS1 PDSS2 PDZD8 PEG10 PELI3 PELO PEX11B PEX13 PEX26 PF4 PGAM1 PGRMC1 PGRMC2 PHACTR1 PHC2 PHF13 PHF2 PHKA2 PHLDA1 PIAS1 PIAS2 PIAS3 PIGA PIGF PIGL PIGM PIGV PILRB PINX1 PIP5K1B PITPNM2 PKMYT1 PKNOX1 PLA2G5 PLAAT4 PLAC9 PLAGL2 PLCD1 PLCG2 PLCXD1 PLD1 PLEKHF1 PLEKHO2 PLK2 PLPP6 PLXDC1 PLXNC1 PMPCB PMVK PNN PNPLA8 POLB POLDIP3 POLE3 POLR1C POLR2A POLR2B POU6F2 PPCS PPFIA1 PPFIBP2 PPIF PPIG PPIL2 PPM1A PPM1D PPP1R15A PPP1R16B PPP1R3A PPP1R3D PPP2R2B PPP2R5D PPP2R5E PRAMEF6 PRDM14 PRDM4 PRDX1 PRDX6 PRF1 PRKCH PRKCZ PRKRA PRKX PROK2 PROM1 PRP4K PRPF40A PRPF40B PRPF8 PRPS1L1 PRR3 PRSS33 PRTG PRTN3 PSMA7 PSMA8 PSMB10 PSMB5 PSMC2 PSMC3 PSMD9 PTCH2 PTEN PTGES3 PTGS2 PTH2R PTP4A1 PTPN4 PTPRCAP PTPRK PTPRO PTPRR PTPRS PTPRU PTPRZ1 PTRH2 PUS1 PVRIG PWWP2A PWWP2B QNG1 QPCTL RAB11FIP1 RAB12 RAB31 RAB32 RAB3IP RAB5B RABAC1 RABGGTB RAC3 RAD17 RAD21 RAD23B RAI14 RAMP2 RANBP10 RANBP3 RARS2 RASAL1 RBBP4 RBBP5 RBBP6 RBM19 RBM4B RBM8A RBPJL RCAN2 RCHY1 RECQL REPS1 REXO4 RFESD RFLNB RFPL2 RFTN1 RFX1 RGS11 RGS18 RGS20 RGS7BP RGS9 RHOQ RIC8A RIC8B RIDA RIGI RIN2 RIPK1 RIPK2 RMND5A RNASE10 RNASE2 RNASEL RNF10 RNF103 RNF138 RNF144B RNF145 RNF149 RNF20 RNF217 RNF31 RNF34 RNF39 RNF44 RO60 ROPN1 RPAIN RPL24 RPL29 RPL39 RPL41 RPL8 RPP40 RPS15 RPS21 RPS24 RPS25 RPS4Y1 RPS4Y2 RPS6KA4 RPS6KL1 RPS7 RPUSD2 RRAGD RRBP1 RSPRY1 RTL6 RTN3 RTN4R RTN4RL2 RTP4 RUNDC1 RUNX2 RWDD1 RXYLT1 RYBP RYR1 S100A10 S100A12 S100G S100Z SAC3D1 SALL1 SAMSN1 SAP130 SAP30 SBF1 SBK1 SCN8A SCRG1 SDF2 SDHB SDS SEC14L1 SEC16A SEC22A SELENOH SELENOM SELENOW SELPLG SEMA3B SEMA6C SERF2 SERINC3 SERPINB7 SERTAD1 SESTD1 SF1 SF3A1 SF3A2 SF3B3 SFXN4 SGK3 SGMS2 SH2D4A SH2D5 SH3BGRL2 SH3BGRL3 SH3RF2 SHC2 SHC3 SHOC1 SIAH1 SIDT2 SIGIRR SIGLEC12 SIRAL1 SIRT4 SIRT5 SIT1 SKAP1 SKI SLAMF1 SLAMF7 SLAMF8 SLC11A2 SLC16A7 SLC19A2 SLC1A4 SLC1A7 SLC20A2 SLC22A15 SLC22A4 SLC25A36 SLC25A37 SLC25A5 SLC26A8 SLC28A2 SLC2A14 SLC2A5 SLC2A7 SLC30A1 SLC30A4 SLC35A4 SLC35A5 SLC35B4 SLC36A4 SLC39A5 SLC41A3 SLC46A2 SLC5A8 SLC61A1 SLC6A14 SLC71A1 SLC7A2 SLCO4A1 SLIT2 SLK SMAD3 SMAD4 SMAD7 SMAD9 SMARCAL1 SMCHD1 SMIM29 SMR3A SMYD4 SNF8 SNPH SNRPA1 SNRPE SNRPN SNX17 SNX19 SNX21 SOX13 SOX3 SOX9 SP7 SPACA4 SPAG16 SPAST SPCS3 SPECC1L SPEN SPG21 SPIC SPINK8 SPOCD1 SPON2 SPRR2A SPTAN1 SPTLC3 SRFBP1 SRGN SSB SSH1 ST3GAL1 ST6GALNAC3 ST8SIA1 STAMBPL1 STAR STIMATE STING1 STK10 STK17B STK35 STK38L STK39 STK4 STN1 STRBP STS STUB1 STX11 STX16 STYX SUCNR1 SUPT3H SUV39H2 SYK TAF1C TAF4B TAF5L TALDO1 TAOK1 TAS1R1 TBC1D15 TBC1D19 TBC1D22A TBC1D2B TBCB TBCC TCEAL4 TCEAL6 TCEAL9 TCERG1 TCF21 TCF25 TCP11L2 TDRD9 TEF TENT5A TEX2 TEX264 TFAP2D TFIP11 TFPI TFRC TGFBRAP1 TGIF1 TGM1 TGM4 THAP3 THBS1 THSD1 TIMM50 TINF2 TIPE2 TIPIN TLK2 TLR2 TLR7 TM2D2 TM2D3 TM4SF18 TM4SF20 TMCO1 TMEM107 TMEM109 TMEM130 TMEM131 TMEM140 TMEM145 TMEM154 TMEM17 TMEM200B TMEM268 TMEM31 TMEM38B TMEM40 TMEM41A TMEM53 TMEM60 TMEM97 TMOD3 TMSB4Y TNF TNFAIP1 TNFAIP3 TNFRSF10D TNFRSF18 TNFSF12 TNFSF14 TNPO1 TNS3 TOP3A TOPBP1 TP53RK TPD52L3 TPRKB TRA2A TRABD TRAF6 TRAM2 TRAPPC2 TRAPPC4 TREML4 TRH TRIB1 TRIM11 TRIM14 TRIM21 TRIM26 TRIM32 TRIM39 TRIM4 TRIM58 TRIM65 TRIM68 TRMO TRMT1 TRMT5 TRPM4 TRRAP TRUB2 TSC2 TSR2 TST TTC14 TTC19 TTC22 TTC32 TTC36 TTC4 TTC7B TTC9C TTR TUBA3C TUBA3D TUBA8 TUBB1 TUT1 TXNDC12 UBASH3A UBC UBE2D4 UBE2O UBE2S UBE2V2 UBE2W UBE3C UCK2 UFD1 UFSP2 UGCG UHMK1 UIMC1 ULK2 UPF1 UQCRC1 USH1G USP1 USP11 USP32 USP33 USP36 USP42 USP9X UTP14C VAMP1 VAMP7 VASH2 VAV1 VAV2 VCL VDAC3 VEGFA VEGFC VEPH1 VIRMA VMA22 VPS13A VPS35 VPS37B VPS37C VPS37D VSTM1 WASF3 WASL WDCP WDR20 WDR26 WDR33 WDR37 WDR43 WDR59 WNT2B WNT5A WRN XK XKR6 XPA XPNPEP1 XPNPEP2 XPO5 XYLT2 YEATS2 YEATS4 YIPF3 YOD1 YPEL1 YPEL5 YRDC ZBTB25 ZBTB3 ZBTB39 ZBTB45 ZBTB7B ZBTB9 ZC3H10 ZC3H15 ZC3H6 ZCCHC14 ZCCHC17 ZFAND2A ZFHX2 ZFHX4 ZFP90 ZFY ZFYVE16 ZIM3 ZKSCAN3 ZKSCAN4 ZMIZ1 ZMYM5 ZMYM6 ZNF101 ZNF124 ZNF132 ZNF148 ZNF2 ZNF20 ZNF212 ZNF213 ZNF214 ZNF217 ZNF229 ZNF24 ZNF250 ZNF257 ZNF281 ZNF317 ZNF318 ZNF319 ZNF320 ZNF326 ZNF385D ZNF416 ZNF419 ZNF428 ZNF436 ZNF443 ZNF45 ZNF486 ZNF521 ZNF536 ZNF546 ZNF548 ZNF549 ZNF564 ZNF582 ZNF592 ZNF596 ZNF599 ZNF621 ZNF641 ZNF644 ZNF655 ZNF658 ZNF671 ZNF683 ZNF688 ZNF696 ZNF711 ZNF746 ZNF780B ZNF793 ZNF831 ZNFX1 ZSCAN2 ZSWIM3 ZYG11A ZZEF1

Column: medi-105-e51024-s001.xlsx-Sheet1-Unnamed_3
Genes (106): ADAMTS4 ADRB2 AKR7A2 ALOX5 ANGPT1 ARG2 ATAD5 ATP1B2 BCL11A BRD1 BRD4 BTN2A1 CAPZA1 CASP3 CBFB CBX3 CCL5 CHD8 CLEC7A COG5 CRY2 CTRL CX3CR1 CXCR5 CYP2C9 DCUN1D1 DNAJB6 DUSP1 EEF2 EGR1 ELK1 ERBB2 FCGR3A FGFR3 FLNA FOXM1 FUT4 GAD2 GNB1 GPR68 GPX1 GRB2 GSK3B GZMA GZMB HSF1 HSPA8 IFIH1 IGF2BP3 IGF2R IL17F IL18 IL1RAP IL2RB IRAK3 IRAK4 ITCH ITGAL ITGB2 KEAP1 LAMP1 LGALS3BP LGALS8 LRP1 MKNK2 MPO MRC1 MSI2 NFE2L2 NMRAL1 NSD1 NTRK1 NUCB2 P2RX1 PANK2 PARP1 PDGFRB PLCD1 PPM1D PSMC3 PTEN PTH2R RAMP2 RBBP4 RTN3 RYR1 SCN8A SELPLG SF1 SF3A2 SLC11A2 SLC1A4 SLC20A2 SMAD3 STAMBPL1 STK4 TFRC THBS1 TNF TRAF6 TRIB1 UGCG USP33 VEGFA WRN YEATS4

Column: medi-105-e51024-s003.xlsx-Sheet1-Supplementary_Table_S3_Potential_targets_identified_through_PPI_analysis
Genes (18): BRD4 CASP3 CCL5 EGR1 ERBB2 FGFR3 GRB2 GSK3B HSPA8 IL18 ITGAL KEAP1 PDGFRB PTEN TFRC THBS1 TNF TRAF6
